Gene lists read by software from the paper's tables and supplementary files (Rummagene). Names were converted to human gene symbols, whatever the organism studied; row order is not kept.

Genes (42): ABL1, ASXL1, BCOR, BRINP3, CBL, CEBPA, DNMT3A, ETV6, EZH2, FLT3, GATA2, HNRNPK, IDH1, IDH2, IKZF1, JAK2, KDM6A, KIT, KMT2C, KRAS, MPL, MYC, NF1, NPM1, NRAS, PHF6, PTPN11, RAD21, RUNX1, SETBP1, SF3B1, SH2B3, SMC1A, SMC3, SMG1, SRSF2, STAG2, TET2, TP53, U2AF1, U2AF2, WT1
Column: ncomms6901-s6.xlsx-Genetic-Unnamed_2
Caption: Supplementary Data 5Curated TCGA AML data

Paper: PMC4338540
